Paper: PMC3448624
Source: Rummagene, which extracts columns of genes from supplementary tables. Genes are given as human symbols even where the study used another organism, and not in the table's order.

Column: pone.0044362.s002.xlsx-Final_supplement_Table_2-Unnamed_1
Caption: **Table S2**  List of genes in the order they appear in Figure 2 Heatmap. The column heading Log 2 difference is the difference in gene expression between SLE plasma cells and SLE naive and memory B cells. Fold change represents the fold change for the log 2 difference calculated. Yellow highlighted genes represent the probe sets and corresponding genes that appear more than once as differentially expressed genes. Black font represents genes upregulated in SLE plasma cells compared to SLE naive and memory B cells and red font are genes that are differentially downregulated in SLE plasma cells compared to SLE naive and memory B cells.(XLSX)  Click here for additional data file
Genes (559): AAK1 ABLIM1 ABR ADA ADARB1 ADGRB1 AGK AHCYL2 AKAP1 AKT3 ALG5 ALG9 ALOX5AP AMOTL2 ANG ANKS1B ANKZF1 APOA4 AQP3 ARF4 ARHGAP17 ARHGEF40 ARL1 ARPC4 ASIC1 ASPM ATF5 ATP11A ATP1A2 ATP2A2 AURKA B4GALT3 B9D1 BANK1 BAZ1B BCAN BCL11A BIK BIN1 BIRC5 BLK BMP2K BMP8B BSCL2 BUB1 BUB1B C1GALT1C1 CA6 CACNA1A CADM1 CADM3 CALML4 CALR CALU CAPN3 CASP3 CAV1 CBR3 CBX7 CCNA2 CCNB1 CCNB2 CCNC CCND2 CCND3 CCNE2 CCR10 CCR6 CD19 CD1C CD1D CD22 CD27 CD300A CD37 CD38 CD59 CD6 CD72 CDC20 CDC25A CDC42BPA CDC6 CDCA3 CDK5R1 CDKN2C CDKN3 CDR2 CENPE CENPN CENPU CEP170 CEP55 CEP97 CERS4 CFLAR CHAC1 CHEK1 CHPF CHST12 CHST2 CIITA CITED2 CKAP4 CLCN4 CLIC3 CLINT1 CLIP2 CNKSR1 CNPPD1 CNPY2 COA1 COL9A3 COPA COPB2 COX11 COX7A2 CPQ CRB1 CRELD2 CSF2RB CSGALNACT1 CSHL1 CSNK1E CTNNAL1 CYLD CYP11B2 CYP26A1 CYP2E1 DCPS DCUN1D4 DDOST DDX24 DDX60 DEK DELE1 DENND1B DENND5A DERL1 DERL2 DHX58 DLGAP5 DNAJC1 DNAJC3 DOK4 DPEP2 DRD4 DSTN DYRK2 E2F8 EDEM2 EDEM3 EFS ELF4 ELL2 ERAP1 ERCC6L ESPL1 ESR1 EXOSC4 EXT1 FAAH FABP5 FAM149A FAM20B FAR2 FAXDC2 FBXO5 FCGR2A FCMR FDX1 FEN1 FGR FKBP11 FKBP2 FNDC3B FOXO4 FUT8 FYN FZD7 GAB1 GADD45A GALNT2 GAS6 GAS7 GC GCNT1 GFI1 GGA1 GGA2 GGH GLRX5 GMNN GMPPA GMPPB GNAS GPD1L GPLD1 GPR15 GPR18 GPRC5D GRAP GRIK1 GSAP GSC2 GSPT1 H2AC17 H2AX H2BC3 H3C4 H4C13 H4C2 HCK HDLBP HHEX HIBCH HIP1R HJURP HLA-DMA HLA-DMB HLA-DOB HLA-DPA1 HLA-DQB1 HLA-DRB1 HLA-DRB3 HMGN5 HMMR HPGD HPX HRH1 HS3ST1 HSD11B2 HSD17B8 HSP90B1 HSPA13 HSPA5 HYOU1 ID3 IDH2 IFNAR2 IGF1 IGL IGLL1 IL1R1 IL6R IL6ST INPP4A INPP5D INTS15 IQGAP2 IQSEC2 IRF4 IRF5 IRF8 ITGA6 ITGB1BP1 ITM2C ITPKB JCHAIN KCNJ5 KCNK12 KCNN3 KDELR2 KDM4B KIF20A KIF21B KIFC1 KIR2DL4 KLF10 KLF9 KLHDC10 KLK11 KMO LAIR1 LAP3 LAPTM5 LAT2 LAX1 LBH LDLRAD4 LGALS3 LIME1 LIPA LMAN1 LMAN2 LPGAT1 LRRC59 LSR LYL1 LZTS1 MAN1A1 MANEA MANF MAP2K6 MAPKAPK5 MAPRE2 MAST1 MBNL2 MCM10 MCM3AP MCUR1 MELK MFHAS1 MGAT2 MIF MKI67 MLEC MNDA MORF4L2 MPHOSPH9 MRPL22 MS4A1 MTNR1A MTRR MTSS1 MUC5B MYCBP MYDGF MYO1D MZF1 NAIP NANS NAT2 NCOA3 NCR3 NDUFB6 NEK2 NES NEU1 NEUROG3 NHERF1 NLRP1 NME1 NOTCH2 NPM1 NSD2 NT5DC2 NT5E NUCB2 NUSAP1 ODR4 OGFOD3 OGT OPN3 P2RX5 P4HB PAK5 PAM PAX5 PCDH9 PCDHGA3 PCLAF PDE1A PDE4DIP PDIA4 PDIA6 PDK1 PDLIM2 PDXK PERP PGM3 PHC1 PHGDH PIK3CD PIK3CG PIKFYVE PKIG PKP4 PLAC8 PLCB2 PLEKHA1 PLEKHO1 PLPBP PMM2 POGLUT2 POLD4 POU6F2 PPCDC PPIB PPM1F PRDM1 PRDX4 PREB PRPF6 PRRC2B PSMA3 PSMC2 PTK2 PTK2B PTPN12 PTPN6 PTPRCAP PTPRD PTTG1 PYCR1 PYCR3 R3HCC1 RAB27A RAPGEF2 RASGRP2 RBM47 RBMS1 RGS13 RGS16 RIN3 RIPOR1 RNF141 RPN1 RPN2 RRBP1 RRM2 RS1 RWDD2A SAMD4A SAR1B SCUBE3 SDC1 SDF2L1 SEC13 SEC14L1 SEC23B SEC24A SEC24D SEC61A1 SEC61B SEC61G SEL1L SELPLG SEMA4A SEPTIN10 SEPTIN4 SERPINF1 SGK1 SH3BP2 SIDT2 SIL1 SIPA1L1 SLAMF7 SLC15A3 SLC16A1 SLC16A6 SLC19A1 SLC1A4 SLC1A7 SLC27A2 SLC31A2 SLC35B1 SLC7A11 SLC7A5 SLCO2B1 SLCO3A1 SLCO4A1 SLFN12 SMG1 SNAP23 SNN SNX1 SNX2 SNX6 SPATS2 SPCS1 SPCS2 SPCS3 SPIB SPRR1A SRM SRP19 SSBP2 SSR1 SSR3 SSR4 ST3GAL6 ST6GALNAC4 STARD5 STAT6 STT3A STX7 SULT1C2 SUSD5 SWAP70 SYNPO SYPL1 TASOR TBC1D22A TBL1X TBL2 TECR TGFBR2 TIMM17A TIMM44 TIMM8B TIMP2 TIMP4 TK1 TLX3 TM9SF1 TMBIM6 TMED10 TMED2 TMED5 TMEM127 TMEM184B TMEM208 TMEM258 TNFRSF17 TNFSF12 TNFSF13 TOP6BL TP63 TPP2 TPST2 TRA TRAK1 TRAK2 TRAM2 TRAT1 TRD TRIB1 TRIM34 TRIM38 TRIP13 TRIP6 TSHR TSPAN3 TST TTC9 TUBG1 TXN TXNDC15 TYMS UAP1 UBE2C UCHL1 UGGT2 UNC119 UNKL UPP1 USF2 VAV3 VDR VEGFA VEGFB WARS1 WASF2 WIPI1 XBP1 XCL1 YIPF2 ZBTB18 ZEB2 ZNF236 ZNF318 ZNF395 ZNF443 ZNF593 ZNF83 ZSCAN18 ZWINT ZXDC

Column: pone.0044362.s001.xlsx-final_list_after_affy_unkn_adde-NAME
Caption: **Table S1**  List of genes in the order they appear in Figure 1 Heatmap. The column heading Log 2 difference is the difference in gene expression between Tonsil plasma cells (Tonsil PC) and the remaining tonsil non-Ig secreting B cells (Naïve; GCF- germinal center founder/activated naïve; GC- germinal center; Memory). Fold change represents the fold change for the log 2 difference calculated. Yellow highlighted genes represent the probe sets and corresponding genes that appear more than once as differentially expressed genes. Black font represents genes upregulated in Tonsil PC compared to the remaining tonsil non-Ig secreting B cells and red font are genes that are differentially downregulated in Tonsil PC compared to the remaining tonsil non-Ig secreting B cells.(XLSX)  Click here for additional data file
Genes (1374): A4GALT AAAS AARS1 ABCA3 ABCB1 ABCB9 ABCC3 ABCC4 ABCG4 ABHD14A ABHD2 ABHD6 ABLIM3 ABR ACAA2 ACACB ACADL ACADS ACADVL ACAP1 ACBD4 ACE ACE2 ACHE ACOT11 ACOXL ACP2 ACR ACSM5 ADA2 ADAMTS2 ADARB1 ADGRB1 ADGRD2 ADGRF5 ADGRG1 ADGRL3 ADH6 ADM ADORA2B ADRA2C AGA AGR2 AGTR2 AHI1 AHSP AIF1 AKAP5 AKR1A1 ALDH1A2 ALDH3A2 ALDH6A1 ALG5 ALG8 ALG9 ALKBH4 ALOX12B ALOX5 ALX3 AMBP AMELY AMPD1 AMPH ANG ANKRD12 ANKRD36 ANKS1B ANXA13 AOAH APBA2 APOA1 APOA4 APOBEC2 APOBEC3B APOBEC3G APOL1 APOL2 APOL5 APOL6 AQP3 AQP5 AREG ARF4 ARFGAP3 ARHGAP17 ARHGAP26 ARHGEF12 ARHGEF15 ARHGEF17 ARHGEF40 ARID3A ARL1 ARMC9 ARMCX3 ARMCX4 ARPC4 ARSA ARSF ARVCF ASB9 ASCL3 ASIC1 ASIC4 ATF6 ATG12 ATG13 ATOSB ATP11A ATP2B3 ATP2B4 ATP6AP1 ATP6V1B1 ATRN AVEN AVPI1 AXL B3GNT4 B3GNT6 B4GALT3 B9D1 BACE2 BAIAP2 BBLN BBS7 BCAN BCKDK BCL11A BCL2L1 BCL9 BEST2 BET1L BHLHE40 BICD2 BIRC7 BLK BMP1 BMP5 BMP7 BOK BPIFA1 BPNT2 BRAP BRD3OS BRWD1 BSG BSN BTG2 BTG4 BTN1A1 C10orf95 C19orf73 C1GALT1C1 C1QTNF1 C1R C1S C1orf116 C4A CABP1 CACFD1 CACNA1B CACNA1F CACNG4 CADM1 CADM3 CADPS2 CALB2 CALCA CALCOCO1 CALML4 CALML5 CALR CALU CAMKV CARM1 CASK CASP10 CASR CAV1 CBARP CBX4 CCDC170 CCHCR1 CCKBR CCL25 CCN2 CCND3 CCNF CCNP CCPG1 CCR6 CD1C CD22 CD24 CD37 CD38 CD59 CD5L CD6 CD63 CD79A CD80 CD9 CDC42 CDC42EP4 CDH1 CDH15 CDH2 CDH4 CDH8 CDK18 CDK5R2 CDKN1C CDKN2A CDR2 CDX1 CEACAM1 CEACAM21 CEACAM3 CEACAM4 CEACAM5 CEACAM7 CELA3B CELF3 CEMP1 CENPE CEP70 CERS4 CETP CFAP410 CFAP69 CFLAR CFTR CGREF1 CHAC1 CHIT1 CHPF CHRD CHRM2 CHRNA4 CHRNB3 CHST12 CHST2 CHST4 CHST6 CHST8 CIDEA CIDEB CITED2 CIZ1 CKAP4 CLDN6 CLEC1A CLIP4 CLTB CLTCL1 CMA1 CNIH3 CNKSR1 CNNM1 CNPY2 CNPY3 CNTN2 CNTNAP1 COBLL1 COL11A2 COL13A1 COL14A1 COL1A1 COL1A2 COL5A1 COL7A1 COMMD3 COMT COPA COPB2 COPS7B COX6A2 COX7A1 CPB2 CPD CPLANE2 CPNE7 CRAT CRB1 CREB3L1 CREB3L2 CRELD2 CRHR1 CRIP1 CRISP1 CRK CRMP1 CRTC1 CRX CRYBB1 CSGALNACT2 CSHL1 CSNK1E CST2 CTBS CTDSPL CTIF CTSG CTSV CTTN CUTA CUX2 CX3CL1 CYB561 CYLC1 CYP26A1 CYP2C19 CYP2E1 CYP2U1 CYP3A7 CYP4F3 DAPK1 DAZ1 DCC DCK DCP2 DCTPP1 DDN DDOST DDX28 DEK DEPP1 DERL2 DES DEXI DGCR2 DHDDS DHRS9 DHX8 DKC1 DKK4 DLEC1 DLX5 DNAAF1 DNAAF2 DNAH6 DNAI2 DNAJB4 DNAJB5 DNAJB9 DNAJC1 DNAJC3 DNASE1L2 DNM2 DOCK3 DOK4 DPM3 DPP4 DPYS DRC11 DRD4 DSPP DTNB DTX3 DUSP26 DVL3 DYRK2 ECEL1 EDEM2 EDEM3 EDN2 EED EEF1AKMT3 EGR4 EHD2 EHHADH EIF4E2 ELF3 ELF4 ELL ELL2 ELP6 EMC2 EMC7 EMX1 EPB41L1 EPHB1 EPHB3 EPN1 EPN2 EPO EPOR EPS8L2 ERAP1 ERG ERGIC2 ERGIC3 ERN1 ERO1B ESD ESPL1 ESR1 ESS2 ETNK2 ETV4 ETV6 EVC EVI5 EVPL F12 F2RL1 F7 FABP3 FAM107A FAM110B FAM13A FAM149B1 FAM153A FAM163A FAM3A FAM8A1 FASN FASTK FBP2 FBXW7 FCAR FCGR1A FCN2 FEZ1 FGF3 FGF5 FGFBP1 FGFR2 FGR FICD FKBP11 FKBP2 FNDC3A FNDC3B FNTB FOXD4L1 FOXJ1 FOXL1 FOXN1 FOXRED2 FRZB FSHR FTSJ1 FURIN FUT1 FUT3 FUZ FXYD2 FYN FZD4 FZD6 FZD8 GAB1 GABARAPL1 GABBR2 GABRR2 GADD45A GADD45B GALNT12 GALNT2 GALR1 GALR2 GAS1 GAS6 GATA2 GDPD5 GEMIN4 GEMIN7 GFAP GFOD2 GFPT1 GFRA2 GGA2 GH1 GH2 GIMAP5 GIPC2 GIT2 GJA4 GJB3 GKN1 GLG1 GLI2 GLP1R GLRA2 GLRX GMPPA GMPPB GMPR GNA11 GNAO1 GNAT2 GNG7 GNRH2 GOLGA1 GOLGA5 GOLIM4 GORASP2 GOSR2 GP1BA GP1BB GP2 GPD1 GPER1 GPLD1 GPM6A GPR12 GPR161 GPR18 GPR31 GPRASP3 GPSM2 GRB14 GREB1 GRIK2 GRIN1 GRIP1 GRK2 GRP GSC2 GSDMB GSS GSTM5 GTF2A1 GUCA1A GULP1 GUSB GYPB GZMA GZMB H1-2 H2AC11 H2AC18 H2AC6 H2AC7 H2AC8 H2AX H2BC12 H2BC17 H2BC21 H2BC5 H2BC9 H3C10 H3C4 H4C11 H4C14 H4C8 HAND2 HAPSTR1 HBB HBG1 HCRTR1 HDAC11 HDC HDLBP HEYL HGF HHEX HIPK2 HLA-DRB4 HLCS HMGXB4 HNF1B HNMT HOXA3 HOXA6 HOXA9 HOXB9 HOXD10 HPGD HR HRH3 HSD17B8 HSP90B1 HSPA13 HSPA5 HSPG2 HTR5A HYI HYOU1 ICA1 ICAM2 ID1 IDUA IFI6 IFNA4 IFNA6 IFNAR2 IFT20 IGF1 IGF1R IGFBP3 IGFBP5 IGL IL10RA IL15RA IL17RB IL33R IL4 IL6ST IL7 IMPG1 INPP4A INPP5D INSR IQCE IQGAP2 IRF4 IRF8 IRS4 ITFG1 ITGA5 ITGA6 ITGA8 ITGB1BP1 ITGB3 ITM2C ITPK1 ITPR1 ITSN1 ITSN2 JCHAIN JPH2 JUP KANK2 KAT6B KCNA3 KCNA5 KCNG1 KCNH1 KCNH6 KCNJ1 KCNJ12 KCNJ4 KCNJ5 KCNJ8 KCNK1 KCNK2 KCNK3 KCNK4 KCNMB2 KCNN3 KCNQ1 KCNS1 KCTD15 KDELR1 KDELR2 KDELR3 KIAA0930 KIF1C KIF5A KIFC3 KIR2DL4 KIZ KLF1 KLF5 KLHL4 KLK10 KLK2 KLK6 KLRD1 KNOP1 KRT18 KRT20 KSR1 LAGE3 LAMA4 LAMC1 LAMP2 LARS2 LAX1 LBP LDLRAP1 LENEP LGALSL LHX6 LILRB3 LIME1 LLGL1 LMAN1 LMAN2 LMF1 LPGAT1 LRP2 LRP6 LRPAP1 LRRC2 LRRC41 LRRN2 LSR LSS LTA LTB LTC4S LTK LY6D LY96 LZTS1 MACO1 MACROH2A1 MAG MAGEA1 MAGEA11 MAGEH1 MAGOH MAN1A1 MAN1A2 MANEA MANF MAP2 MAP3K10 MAP3K13 MAP4K1 MAPK4 MAPK8IP2 MAPKAPK2 MARCO MAST1 MAST2 MBNL2 MBNL3 MBP MBTPS1 MCAM MCF2 MCM5 MDK MEF2D MEPE METRN METTL2B MFAP5 MFHAS1 MGAT1 MGAT2 MGST2 MINAR1 MINDY1 MLEC MLLT10 MLXIP MMACHC MME MMP11 MMP14 MMP19 MNMIP1 MOCS1 MOGS MORF4L2 MPC1 MPL MPP1 MPP2 MPP3 MPST MPZL1 MRC2 MROH7 MROH9 MRPL57 MSH2 MSH5 MSLN MSX2 MTDH MTHFR MTMR8 MTUS1 MUC1 MUC3A MYDGF MYH11 MYH14 MYL10 MYL7 MYO1D MYO1F MYO5A N4BP2L1 NAB1 NAGA NASP NAT2 NBR1 NCAM1 NCAPD3 NCF2 NCLN NCOR2 NCR1 NDST1 NEBL NECTIN1 NEDD9 NELL2 NENF NES NEU1 NEU3 NFKBIB NHERF2 NKX3-1 NKX3-2 NLE1 NLRP3 NMB NMRK1 NMUR1 NNMT NOL3 NOL4 NOP16 NOS1 NPAS2 NPC2 NPDC1 NPEPL1 NPHS2 NPIPB15 NPR1 NPRL2 NPTX2 NQO1 NR0B1 NR0B2 NR1H4 NR2F6 NR4A2 NRIP1 NRP1 NRXN2 NRXN3 NT5DC2 NTN1 NTRK3 NUCB2 NUDT2 NUDT4 NUP155 NUP188 NUP62 NUP62CL NUP88 NUP93 NVL NXPE3 NXPE4 NXPH3 OASL OCRL OGT OLIG2 OMD OPCML OPN1SW OR2F1 OR2J2 OR2S2 OR7C1 OS9 OSBPL1A OSBPL3 OSR2 OVOL3 P2RX1 P2RX4 P2RX5 P2RY4 P2RY6 P4HB PACS1 PADI4 PAFAH1B1 PAK4 PAK5 PAK6 PALM PAM PAMR1 PAOX PARD3 PARM1 PAX1 PAX2 PAX7 PAX8 PCDHB11 PCDHB13 PCDHGA3 PCSK5 PCYT1B PDE11A PDE1B PDE4A PDE4DIP PDGFA PDGFB PDIA4 PDIA6 PDK1 PDPK1 PDXK PDZD7 PECAM1 PGAP6 PGLYRP1 PGM3 PGP PGPEP1 PGRMC2 PHKA2 PHLDA1 PHLDB1 PHTF1 PICK1 PIERCE1 PIGB PIGK PIGO PIK3CD PIM2 PIN1 PINK1 PIP5K1A PKLR PKNOX2 PKP1 PLAAT2 PLAAT3 PLAC8 PLCE1 PLD3 PLEKHA1 PLEKHG3 PLLP PLOD1 PLOD2 PLOD3 PLPPR2 PLTP PLXNA2 PLXNB3 PMCH PMFBP1 PMM2 PNLIPRP2 PNOC POFUT2 POLD3 POLR2A POLR2C POLR3K POU3F1 POU3F2 POU5F1 POU6F2 PPCDC PPFIA3 PPIB PPIH PPP1R26 PPP1R8 PPP4C PPP6R2 PPT2 PPY PRB1 PRDM1 PRDM14 PRDM2 PRDX4 PREB PRF1 PRH1 PRKCB PRKCG PRLR PRM2 PRMT2IP PRRC2B PRSS16 PRX PSEN2 PSMB2 PSMD11 PSME3 PTGDR2 PTGER3 PTGIS PTK2 PTOV1 PTP4A3 PTPRN2 PYCR1 PYCR3 PYGO1 PYY QPCT QPRT R3HCC1 RAB11B RAB1A RAB26 RAB2A RAB3B RAB40B RAB40C RAB6A RAB6B RABAC1 RADX RALGPS1 RAMP2 RANBP10 RAPGEF4 RARA RBKS RBM10 RBM12 RBM47 RBMXL2 RCE1 RCN3 REEP2 RET REXO2 RGS12 RGS6 RHAG RHCE RHCG RHEB RHO RHOB RHOF RIN3 RIPK4 RIPOR1 RLBP1 RNASE4 RNF17 RNF5 RNPS1 ROBO3 ROM1 ROR2 ROS1 RPL10 RPL5 RPN1 RPN2 RPS21 RPUSD2 RRBP1 RRP9 RUBCNL RUNDC3A RUNX1 RUNX2 RUSC2 RUSF1 RWDD2A RWDD2B RYBP S100A3 S100G SAR1B SASH1 SATB2 SBNO2 SCAMP5 SCUBE2 SDC1 SDF2L1 SDF4 SEC14L1 SEC22B SEC23B SEC24A SEC24D SEC31A SEC61A1 SEC61B SEC61G SEC62 SEC63 SEL1L SELPLG SEMA3B SEMA3F SEMA5A SEMG1 SEPTIN4 SERP1 SERPINB13 SERPINB4 SERPIND1 SERPINI1 SEZ6L SFN SFTPB SFTPC SFTPD SH2D4A SH3BGR SH3BP1 SH3GL2 SIDT1 SIGLEC8 SIL1 SIPA1L1 SIX1 SIX5 SLAMF7 SLC12A4 SLC12A5 SLC13A2 SLC17A7 SLC1A5 SLC1A7 SLC22A14 SLC22A17 SLC26A6 SLC29A1 SLC2A10 SLC2A3 SLC31A2 SLC33A1 SLC38A10 SLC38A12 SLC38A4 SLC39A7 SLC39A8 SLC48A1 SLC5A7 SLC6A8 SLC7A10 SLC7A8 SLC9A2 SLCO2B1 SLCO5A1 SMARCA4 SMO SMOX SMPD1 SMPDL3B SMR3A SNCA SNRNP35 SNRPF SNTB1 SNURF SNX10 SNX6 SOAT2 SOCS1 SOCS7 SORBS1 SORT1 SOX10 SOX14 SOX15 SPAG11B SPAG4 SPARCL1 SPATS2 SPCS1 SPCS3 SPIB SPINT3 SPMAP2 SPTAN1 SPTB SPTBN5 SPTLC2 SQSTM1 SRCAP SRM SRP54 SRPRA SRPRB SSBP3 SSPN SSR1 SSR3 SSR4 SSTR2 SSTR3 SSX3 SSX4 ST14 ST3GAL6 ST6GAL1 ST6GALNAC4 ST7 STAB2 STAG3 STAR STARD5 STARD8 STEAP3 STEAP4 STIMATE STK17A STMN2 STS STT3A STX11 STX2 STX5 STX7 SULT1C2 SURF1 SVIL SWAP70 SYNM SYT13 SYTL2 SZRD1 TAF4 TAL1 TAPBPL TBC1D22A TBL2 TBX2 TBX6 TCEAL9 TCF3 TCL1A TEAD4 TECR TEK TFAP2A TFAP2B TFF1 TFG TGM2 TGM4 THBD TIMP2 TIMP4 TINAGL1 TJP1 TJP3 TK2 TLR8 TLX1 TM4SF5 TM9SF1 TM9SF2 TM9SF4 TMBIM6 TMCO1 TMED10 TMED2 TMED5 TMED9 TMEM140 TMEM184B TMEM208 TMEM214 TMEM258 TMEM259 TMEM39A TMEM45A TMEM54 TMEM59 TMEM70 TMEM74B TMPRSS15 TMT1A TNFRSF11B TNFRSF17 TNFRSF4 TNFSF11 TNNI3 TNPO3 TOP6BL TP63 TPSB2 TRA TRADD TRAF5 TRAM2 TRAPPC9 TRH TRIB1 TRIM10 TRIM15 TRIM17 TRIM2 TRIM29 TRIM34 TRIP10 TRIP11 TRMT1 TRO TRPC1 TRPC3 TRPC4 TRPM4 TRPM6 TSHR TSKS TSPAN12 TSPAN5 TSSC4 TTC21B TTC23 TTC38 TTC39A TVP23B TWNK TXNDC15 UAP1 UBA5 UBE2I UBTD1 UBXN4 UFSP2 UGT1A1 UGT1A9 UGT2B15 UROS USO1 USP33 UVRAG VAMP4 VAT1 VAV3 VCY VDR VEGFA VILL VIPR2 VNN1 VPREB1 VPS37B VPS45 VWA1 WARS1 WFDC1 WFS1 WIPI1 WNT10B WNT3 WNT5B WSCD1 XBP1 XCL1 XCL2 XCR1 YBX3 YIF1A YIPF1 YIPF2 ZBP1 ZBTB17 ZCCHC24 ZCCHC4 ZFHX2 ZKSCAN1 ZNF133 ZNF334 ZNF408 ZNF440 ZNF443 ZNF467 ZNF556 ZNF574 ZNF609 ZNF652 ZNF706
